Paper: PMC11628400
Source: Rummagene, which extracts columns of genes from supplementary tables. Genes are given as human symbols even where the study used another organism, and not in the table's order.

Column: 41556_2024_1548_MOESM3_ESM.xlsx-Sheet1-Supplementary_Table_1_The_corrected_CERES_scores_and_rank_of_RNA_epigenetic_regulators_in_cancer_dependency_analysis
Genes (232): A1CF, AARS1, ADAD1, ADAD2, ADAR, ADARB1, ADARB2, ADAT1, ADAT2, ADAT3, AICDA, ALKBH1, ALKBH3, ALKBH5, ALKBH8, ALYREF, ANKRD16, APOBEC1, APOBEC2, APOBEC3A, APOBEC3B, APOBEC3C, APOBEC3D, APOBEC3F, APOBEC3G, APOBEC3H, BCDIN3D, BUD23, CAPRIN1, CAPZA1, CBLL1, CDC5L, CDK5RAP1, CDKAL1, CEBPZ, CMTR1, CMTR2, CSKMT, CTU1, CTU2, DALRD3, DCPS, DGCR8, DIMT1, DKC1, DNAJB11, DPH3, DTWD1, DTWD2, DUS1L, DUS2, DUS3L, DUS4L, EEF1AKMT2, EEF1AKMT3, ELP1, ELP2, ELP3, ELP4, ELP5, ELP6, ETFBKMT, FBL, FDXACB1, FMR1, FTO, FTSJ1, FTSJ3, GAR1, GON7, GTPBP3, HENMT1, HNRNPA2B1, HNRNPC, HSD17B10, IGF2BP1, IGF2BP2, IGF2BP3, ISCU, JMJD6, KTI12, LAGE3, LARP7, LCMT2, MEPCE, METTL1, METTL13, METTL14, METTL15, METTL16, METTL17, METTL18, METTL21A, METTL21C, METTL22, METTL23, METTL25B, METTL2A, METTL2B, METTL3, METTL4, METTL5, METTL6, METTL8, METTL9, MOCS2, MOCS3, MOV10, MRM1, MRM2, MRM3, MTERF4, MTFMT, MTO1, NAF1, NAT10, NFS1, NHP2, NOP10, NOP2, NOP56, NOP58, NSUN2, NSUN3, NSUN4, NSUN5, NSUN6, NSUN7, NTMT1, NXF1, OSGEP, OSGEPL1, PABPC1, PARN, PCIF1, PHB1, PUS1, PUS10, PUS3, PUS7, PUS7L, PUSL1, QNG1, QTRT1, QTRT2, RBM15, RBM15B, RBM47, RBMX, RNGTT, RNMT, RPUSD1, RPUSD2, RPUSD3, RPUSD4, RRP8, RSAD1, RSAD2, SARS1, SEPSECS, SMAD2, SMAD3, SNRPB, SNRPD1, SNRPD2, SNRPF, SNRPG, SNU13, SPOUT1, SRSF1, SRSF10, SRSF3, SSB, TARBP1, TARBP2, TET1, TET2, TET3, TFB1M, TFB2M, TGS1, THADA, THG1L, THUMPD1, THUMPD2, THUMPD3, TMT1A, TMT1B, TP53RK, TPRKB, TRA2A, TRDMT1, TRIT1, TRMO, TRMT1, TRMT10A, TRMT10B, TRMT10C, TRMT11, TRMT112, TRMT13, TRMT1L, TRMT2A, TRMT2B, TRMT44, TRMT5, TRMT6, TRMT61A, TRMT61B, TRMT9B, TRMU, TRUB1, TRUB2, TSR3, TYW1, TYW1B, TYW2, TYW3, TYW5, URM1, VCPKMT, VIRMA, WDR4, WDR6, WTAP, YRDC, YTHDC1, YTHDC2, YTHDF1, YTHDF2, ZC3H13, ZCCHC4

Column: 41556_2024_1548_MOESM4_ESM.xlsx-sh1_vs_shNS-Supplementary_Table_2_The_significant_differentially_expressed_proteins_in_MOLM13_cells_upon_NAT10_knockdown_detected_by_TMT_and_LC-MS
Genes (2255): A2M, AAK1, AAMP, AASDHPPT, ABAT, ABCB10, ABCC1, ABCF2, ABHD10, ABHD14B, ABHD17B, ABHD3, ABL2, ABRAXAS2, ACAA1, ACADM, ACADS, ACADSB, ACAT1, ACBD5, ACO1, ACOT8, ACOT9, ACOX1, ACP5, ACSF2, ACSF3, ACSS1, ACTR1B, ADA, ADAM15, ADAM28, ADAMDEC1, ADAP1, ADAP2, ADGRE2, ADGRE5, ADGRG5, ADI1, ADIPOR1, ADNP, ADNP2, ADPRH, ADRM1, AEBP2, AFDN, AFF4, AFTPH, AGA, AHCTF1, AHSA1, AHSG, AK1, AK3, AKAP13, AKAP17A, AKAP8, AKAP8L, AKNA, AKR1A1, ALAD, ALAS1, ALB, ALCAM, ALDH1A3, ALDH5A1, ALDH6A1, ALDH9A1, ALDOC, ALG8, ALKBH4, ALKBH7, ALYREF, AMD1, AMH, AMN1, ANKLE1, ANKRD17, ANKRD39, ANKRD49, ANKRD52, ANLN, ANP32B, ANP32E, ANPEP, ANXA1, AOAH, AP1AR, AP1G1, AP1M1, AP1S1, AP1S3, AP3S2, AP4B1, AP4E1, AP4M1, AP5M1, APIP, APOA1, APOB, APOBEC3B, APOBEC3G, APOE, APOH, APOL2, APOL3, APOL6, ARF3, ARF6, ARFIP2, ARHGAP18, ARHGAP27, ARHGAP30, ARHGDIB, ARHGEF12, ARHGEF2, ARHGEF40, ARHGEF6, ARHGEF7, ARID3B, ARID4B, ARK2N, ARL2, ARL3, ARL5A, ARL6IP6, ARL8A, ARMC5, ARPC5L, ARPP19, ARSA, ARSD, ASAH1, ASB1, ASF1A, ASF1B, ASNS, ASPH, ASPM, ASRGL1, ATAD1, ATAD2, ATAD5, ATF1, ATF6B, ATF7IP, ATL1, ATL3, ATM, ATOX1, ATP13A3, ATP2B1, ATP5F1B, ATP5IF1, ATP5MK, ATP5PF, ATP5PO, ATP6V1E1, ATP6V1H, ATP8B4, ATPAF2, ATR, ATRAID, ATXN1, ATXN2L, ATXN7L3B, AUH, AUP1, AURKA, AURKB, AVEN, AVL9, AZU1, B2M, B3GALNT2, BAG1, BAG4, BAHD1, BAIAP2, BAK1, BANF1, BARX1, BAZ1A, BAZ1B, BAZ2B, BCAP29, BCAT1, BCKDK, BCL11A, BCL7B, BCLAF1, BDH2, BEND3, BET1L, BHMT2, BLM, BLOC1S3, BLTP3A, BLTP3B, BLVRB, BMP2K, BMS1, BNIP1, BOD1L1, BORA, BPGM, BPHL, BRAT1, BRCA2, BRD1, BRD2, BRD8, BRF1, BRF2, BSDC1, BST1, BTD, BTF3, BTN2A1, BUB1, BUB1B, BUD13, BUD23, BUD31, C1GALT1, C1GALT1C1, C1orf122, C1orf35, C1orf52, C2CD2L, C3, C4A, C4orf33, C5orf24, C8orf33, C9orf40, C9orf78, CA13, CAAP1, CACTIN, CADM1, CALU, CAMK2D, CAMSAP1, CANX, CARD9, CARM1, CARS2, CASP1, CASP10, CASP2, CASP3, CASP4, CASP8AP2, CAST, CAT, CBR4, CBS, CBX3, CCDC117, CCDC12, CCDC175, CCDC43, CCDC59, CCDC6, CCDC77, CCDC85B, CCDC9, CCDC90B, CCDC9B, CCL3L3, CCL5, CCNA2, CCNB1, CCNB2, CCND3, CCNDBP1, CCNE1, CCNE2, CCNT1, CCP110, CCPG1, CD109, CD14, CD163, CD209, CD2BP2, CD320, CD33, CD38, CD40, CD46, CD48, CD58, CD70, CD82, CD83, CD9, CD93, CD99, CDC123, CDC20, CDC34, CDC45, CDC50A, CDC73, CDCA2, CDCA3, CDCA7, CDCA7L, CDCA8, CDK1, CDK12, CDK2, CDK4, CDKN1A, CDS2, CEBPD, CELF1, CENPF, CENPM, CENPO, CENPP, CENPV, CEP120, CEP128, CEP131, CEP170, CEP192, CEP350, CEP43, CEP97, CERS5, CES2, CETN3, CFAP61, CFD, CFL2, CFP, CGGBP1, CHAF1A, CHAF1B, CHCHD4, CHCHD7, CHD8, CHEK1, CHI3L1, CHID1, CHKA, CHLSN, CHMP1B, CHORDC1, CHP1, CHPF, CHPT1, CHST11, CHST12, CHST2, CHTF8, CIB1, CIC, CIP2A, CIRBP, CIRSR, CISD3, CIT, CKAP2, CKAP4, CKM, CKS1B, CKS2, CLASP1, CLASP2, CLASRP, CLCC1, CLIC2, CLIC4, CLPB, CLPP, CLPTM1, CLSPN, CLUH, CLYBL, CMC2, CMC4, CNBP, CNMD, CNOT7, CNPY2, CNPY3, COA4, COA5, COIL, COLGALT1, COMMD10, COMMD3, COMT, COMTD1, COPRS, COQ2, COQ4, CORO1C, COX14, COX17, CPB2, CPD, CPNE1, CPOX, CPSF6, CPVL, CRIP1, CRK, CRTC3, CRYL1, CRYZ, CSE1L, CSF2RA, CSGALNACT2, CSNK2A1, CSPG4, CSRP3, CST7, CTBS, CTCF, CTDSP2, CTDSPL2, CTH, CTSA, CTSB, CTSC, CTSG, CTSL, CTSO, CTSZ, CTTNBP2NL, CUEDC2, CUL1, CUL4B, CUL5, CWC15, CWC25, CWF19L1, CXCL10, CXorf38, CYB5B, CYBA, CYBB, CYCS, CYLD, CYP24A1, CYP2C19, CYP2S1, CYP51A1, CYTH3, DACH1, DALRD3, DAP, DBT, DCP1A, DCTPP1, DDHD1, DDRGK1, DDX21, DDX28, DDX3Y, DDX42, DDX47, DDX5, DDX56, DDX59, DDX60L, DEF8, DEK, DENND11, DENND1A, DENR, DES, DESI1, DESI2, DGCR6, DGCR8, DGLUCY, DHDDS, DHPS, DHRS1, DHRS7, DHRS7B, DHTKD1, DHX16, DHX30, DHX34, DHX38, DHX40, DHX58, DHX8, DIABLO, DIAPH3, DIP2B, DISC1, DLGAP5, DLST, DNAH5, DNAJA3, DNAJB11, DNAJB12, DNAJB14, DNAJB2, DNAJC14, DNAJC2, DNAJC4, DNAJC7, DNAJC9, DNASE1L1, DNASE2, DNMT1, DNPEP, DNTTIP2, DOK2, DOT1L, DPH6, DPP7, DPYD, DPYSL4, DST, DTNBP1, DTWD1, DTX3L, DUS1L, DUSP11, DUSP19, DUSP3, DUSP7, DUT, DVL2, DYNC2I2, EAF1, EAPP, EBAG9, ECD, ECH1, ECI1, EDC3, EDEM1, EDEM3, EEF1B2, EEF1D, EEF2K, EEFSEC, EEIG2, EFHD2, EGFL7, EGLN1, EHBP1L1, EHD4, EHHADH, EHMT1, EIF1, EIF1AY, EIF2AK4, EIF2S2, EIF3A, EIF3E, EIF3G, EIF3I, EIF3J, EIF3M, EIF4A2, EIF4E2, EIF4G1, EIF4H, EIF5, EIF5B, ELANE, ELL, ELMO2, ELOA, ELOF1, EMG1, ENG, ENO2, ENSA, ENTR1, ENY2, EPB41, EPDR1, EPHB2, EPHB3, EPS15L1, EPSTI1, ERAL1, ERAP1, ERAP2, ERCC5, ERCC6L, ERGIC2, ERGIC3, ERICH1, ERLEC1, ERLIN1, ERLIN2, ERP29, ESF1, ESRRA, ETFB, ETHE1, ETNK1, EVI2B, EXOC7, EXOC8, EXOSC10, EXOSC3, EXT2, EXTL2, EYA3, F11R, F13A1, F2, F3, F5, F8, FAABTP, FABP3, FABP5, FADS2, FAHD2A, FAIM, FAM107B, FAM111A, FAM177A1, FAM193A, FAM204A, FAM234A, FAM76B, FAM91A1, FANCD2, FANCI, FANCL, FARP2, FAS, FASN, FASTKD2, FASTKD4, FASTKD5, FAU, FBL, FBLN1, FBXL6, FBXO11, FBXO22, FBXO38, FBXO6, FBXO7, FBXW11, FCER1G, FCGR1A, FDFT1, FEM1A, FEM1B, FER, FES, FGD2, FGGY, FHL1, FHL3, FILIP1L, FKBP2, FKBP4, FKBP7, FLT3, FN1, FNBP4, FNTB, FOXP1, FPGS, FPGT, FRG1, FRMD8, FRMPD3, FSAF1, FSCN1, FUNDC2, FUT8, FXN, FZD2, G3BP1, G3BP2, GAA, GABPB1, GALC, GALK2, GALNS, GALNT3, GANAB, GAS6, GAS7, GATAD2A, GBP1, GBP2, GBP4, GBP5, GC, GCFC2, GCH1, GCLC, GEMIN4, GEMIN5, GEMIN8, GET1, GFI1, GFM1, GFPT1, GGACT, GGNBP2, GGPS1, GGT5, GGT7, GHITM, GIGYF2, GIMAP2, GINS1, GINS2, GINS3, GINS4, GIPC1, GIT2, GLIPR2, GLMP, GLT8D1, GLTP, GLUD1, GLUL, GMFB, GMNN, GNA12, GNG7, GNL2, GNS, GOLGA1, GOLGA4, GOLGA5, GOPC, GOT2, GPA33, GPAT3, GPATCH11, GPATCH2L, GPATCH4, GPD1, GPD1L, GPKOW, GPN1, GPNMB, GRAP, GRB10, GRHPR, GRN, GRPEL1, GRSF1, GRWD1, GSDMD, GSE1, GSTM3, GTF2B, GTF2E2, GTF2F2, GTF2H3, GTF2I, GTPBP10, GTSE1, GXYLT1, H1-0, H1-10, H1-2, H1-5, H2AC20, H2BC26, H3-7, H3C12, H4C16, H6PD, HAAO, HABP2, HACD3, HADH, HADHB, HARS2, HAT1, HAUS1, HAUS4, HAUS6, HAUS7, HAUS8, HAX1, HBA2, HBD, HBE1, HCCS, HDAC2, HDAC4, HDAC8, HDDC2, HDDC3, HDHD2, HDHD3, HEATR1, HEATR5A, HECA, HECTD1, HELLS, HELZ, HELZ2, HERC1, HERC5, HERC6, HERPUD1, HES1, HEXA, HEXB, HEXIM1, HFE, HIBADH, HINT2, HINT3, HIRA, HIRIP3, HLA-A, HLA-DPA1, HLA-DRA, HLA-DRB1, HLA-DRB3, HLTF, HM13, HMG20B, HMGA2, HMGB1, HMGB2, HMGCL, HMGCS1, HMGN1, HMGN5, HMOX1, HMX2, HMX3, HNRNPA1, HNRNPA2B1, HNRNPAB, HNRNPH3, HOMER1, HOMEZ, HOOK3, HPCAL1, HPSE, HSBP1, HSD11B1, HSD17B4, HSD17B8, HSDL1, HSP90AA1, HSP90B1, HSPA4, HSPBAP1, HSPBP1, HSPD1, HSPE1, HSPH1, HTATSF1, HYCC2, HYPK, IBTK, ICAM2, ICAM3, ICE2, ICOSLG, IDI1, IDUA, IER3IP1, IFI16, IFI30, IFI35, IFI44, IFI44L, IFI6, IFIT1, IFIT2, IFIT3, IFIT5, IFT74, IGF2BP1, IGF2BP3, IGF2R, IGFBP4, IKZF1, IL1B, IL1RN, IL3RA, ILRUN, IMP4, INCENP, INF2, ING5, INPP5A, INPP5D, INPPL1, IPO11, IPO7, IQGAP3, IRAG2, IRF7, ISCA2, ISG15, ISG20, ISOC2, IST1, ISYNA1, ITGAX, ITGB3BP, ITIH2, ITIH3, ITM2C, ITPKC, ITPR2, IWS1, JAG1, JAK2, JMJD1C, JPT1, KANSL1, KANSL3, KAT7, KATNA1, KBTBD11, KBTBD7, KCTD12, KCTD15, KCTD3, KDM2B, KDM3B, KDM5A, KEAP1, KIAA1143, KIAA1191, KIDINS220, KIF11, KIF14, KIF15, KIF20A, KIF20B, KIF22, KIF23, KIF2A, KIF2C, KIF3B, KIF4A, KIF5A, KIFC1, KLF16, KLHL11, KNL1, KNTC1, KPNA1, KPNA2, KPNA4, KPNA6, KRR1, KRT16, KRTCAP2, KSR1, KYAT1, KYNU, L3MBTL2, LACC1, LAGE3, LAMC1, LAMP1, LAMTOR1, LANCL1, LARP1, LARP1B, LARP4, LARP4B, LDHA, LDHD, LDLR, LENG1, LGALS2, LGALS3, LGALS3BP, LHPP, LIG1, LILRA4, LILRB1, LIMA1, LIMD1, LIMD2, LIX1L, LLPH, LMBRD1, LMO2, LMO7, LOC102724023, LPIN1, LPO, LPXN, LRG1, LRIF1, LRMDA, LRP1, LRP10, LRPPRC, LRR1, LRRC20, LRRC25, LRRC57, LRRC59, LRSAM1, LSM1, LSM2, LSP1, LSS, LTN1, LTV1, LUC7L, LUC7L2, LUZP1, LY75, LYAR, LYPLA1, LYRM1, LYSMD2, LZTS1, LZTS2, MACROD1, MAD2L1, MAD2L2, MAGED2, MAGOH, MALSU1, MALT1, MAN2B1, MAN2B2, MAN2C1, MANBA, MAP1LC3B, MAP2K1, MAP2K2, MAP3K4, MAP4K5, MAP7D1, MAPKAP1, MAPKAPK3, MAPRE2, MAPRE3, MARCHF5, MARCHF6, MARCKS, MARCKSL1, MAST3, MASTL, MAT2A, MAT2B, MATK, MAX, MBD2, MBD4, MBOAT7, MBTPS2, MCEE, MCEMP1, MCFD2, MCM2, MCM4, MCM5, MCM6, MDC1, MDH2, ME2, MEAF6, MEAK7, MECR, MED18, MED22, MED26, MED27, MEF2A, MEF2C, MEF2D, MEFV, MELK, MEPCE, MERTK, MESD, METTL1, METTL15, METTL17, MFF, MFSD1, MFSD12, MFSD6, MGA, MGAT1, MGAT4B, MGRN1, MGST3, MICAL1, MICAL2, MIEF1, MILR1, MINPP1, MIS12, MITD1, MKI67, MKLN1, MKNK1, MLKL, MMAA, MMAB, MMP14, MMP17, MMS22L, MND1, MNDA, MOB3A, MOB3B, MON1A, MORC3, MOV10, MPHOSPH8, MPI, MPLKIP, MPO, MPV17L2, MRAS, MRPL20, MRPL33, MRPL34, MRPL54, MRPL57, MRPL9, MRPS16, MRPS18C, MRPS25, MRS2, MRTFA, MRTO4, MSH2, MSH6, MSL1, MSL3, MSMO1, MSTO1, MT1A, MT1F, MTCH1, MTERF3, MTERF4, MTF1, MTFR2, MTHFD1, MTHFR, MTIF3, MTM1, MTMR1, MTMR9, MTNAP1, MTRES1, MTREX, MTSS2, MTX2, MUL1, MX1, MX2, MXRA7, MYC, MYCBP, MYH10, MYL12B, MYO1G, MYO6, MYSM1, NAA10, NAA15, NAA30, NAA35, NAA50, NAA80, NACA, NADK2, NAF1, NAIF1, NAIP, NAMPT, NAP1L1, NAP1L4, NAPG, NASP, NAT10, NAXE, NBEAL2, NCALD, NCAM2, NCAPD2, NCAPD3, NCAPG, NCAPG2, NCAPH, NCAPH2, NCEH1, NCF2, NCF4, NCK2, NCOA4, NCOA5, NCR3LG1, NCS1, NDC80, NDE1, NDEL1, NDUFA5, NDUFA7, NDUFAB1, NDUFAF3, NDUFAF5, NDUFAF8, NDUFB1, NDUFB11, NDUFS7, NDUFV3, NECTIN2, NEDD1, NEDD9, NEIL3, NEK6, NEK9, NELFE, NENF, NEXN, NFATC2IP, NFE2, NFKBIA, NFYA, NFYB, NHEJ1, NHSL2, NIBAN1, NICOL1, NIPSNAP1, NIPSNAP2, NKRF, NKTR, NLRC4, NLRP3, NME4, NMNAT1, NOA1, NOL12, NOL7, NOL8, NOLC1, NOP14, NOP2, NOP53, NOPCHAP1, NOTCH1, NPAT, NPC2, NPEPL1, NPLOC4, NPM1, NPM3, NPRL3, NQO2, NR2C2, NR3C1, NRDC, NRDE2, NRP1, NSD2, NSD3, NSF, NSRP1, NT5C3A, NT5C3B, NT5DC1, NTHL1, NUB1, NUBPL, NUCB1, NUCB2, NUCKS1, NUDC, NUDCD3, NUDT16L1, NUDT19, NUDT4, NUDT6, NUDT7, NUDT9, NUF2, NUFIP1, NUFIP2, NUMA1, NUP153, NUP50, NUS1, NUSAP1, NVL, OAF, OARD1, OAS1, OAS2, OAS3, OASL, OAT, OBI1, OCIAD1, OCLN, OCRL, OGFOD1, OGFOD2, OGFOD3, OGFR, OGFRL1, OLIG1, ORAI1, ORC6, ORMDL3, OSBPL1A, OSBPL2, OSBPL5, OSBPL8, OSTM1, OTC, OTUD3, OXCT1, OXLD1, OXSM, P2RY2, P3H1, P4HA1, P4HB, PACC1, PACS1, PACSIN2, PAGR1, PAIP1, PAK1IP1, PAK2, PALM2AKAP2, PANK1, PANK2, PANK3, PARL, PARP10, PARP12, PARP14, PARP16, PARP9, PARPBP, PARVG, PASK, PATL1, PATZ1, PBK, PCBP1, PCBP3, PCCB, PCGF6, PCK2, PCLAF, PCM1, PCMTD2, PCNA, PCNT, PCYOX1, PCYOX1L, PCYT1A, PDCD10, PDCD2L, PDCL3, PDHX, PDIA5, PDIA6, PDLIM1, PDP1, PDP2, PDPR, PDS5A, PDZD11, PDZD7, PEDS1, PEX1, PEX2, PEX3, PEX6, PFDN6, PGD, PGM2L1, PGPEP1, PHACTR3, PHACTR4, PHAX, PHF10, PHF2, PHF23, PHF3, PHKA2, PHKB, PIAS4, PIGK, PIK3R3, PILRA, PINX1, PIP4K2B, PJA2, PKLR, PLA2G4A, PLAU, PLAUR, PLBD2, PLCB3, PLD1, PLD3, PLEKHA1, PLEKHA2, PLEKHA4, PLEKHM2, PLEKHO1, PLG, PLGRKT, PLIN2, PLK1, PLOD1, PLPPR3, PLSCR1, PLXND1, PMF1, PMS1, PNISR, PNPLA8, PNPO, POFUT2, POGLUT2, POGLUT3, POGZ, POLA1, POLA2, POLB, POLE, POLE3, POLE4, POLG2, POLK, POLR1E, POLR1G, POLR2H, POLR2K, POLR3D, POLR3K, POLRMT, POP1, POP5, POSTN, POU2F2, PPA2, PPHLN1, PPIB, PPIL2, PPIP5K2, PPM1F, PPP1R10, PPP1R14B, PPP1R18, PPP1R27, PPP2CA, PPP2R1B, PPP2R5C, PPP2R5D, PPP4R2, PPP4R3A, PPP6R1, PPP6R3, PPRC1, PPT1, PRC1, PRCC, PRCP, PRDX1, PRDX3, PREPL, PREX1, PRIM1, PRKAB1, PRKAR1B, PRKAR2A, PRKCI, PRKCSH, PRKD3, PRMT7, PROS1, PRP4K, PRRC2A, PRRC2C, PSIP1, PSMA5, PSMB2, PSMC3IP, PSMD5, PSME3, PSME3IP1, PSMG1, PSMG2, PSMG4, PTAFR, PTAR1, PTBP3, PTCD1, PTDSS1, PTEN, PTGR3, PTGS1, PTMS, PTPMT1, PTPN14, PTPN2, PTPRA, PTPRE, PTPRO, PTRH2, PTRHD1, PTX3, PUF60, PUS3, PUS7L, PWWP2A, PXK, PXN, PYCR1, PYHIN1, PYROXD1, PZP, QKI, QSOX1, QSOX2, R3HCC1, RAB11B, RAB11FIP3, RAB37, RAB39A, RAB3D, RAB43, RAB4B, RAB8A, RAB8B, RABEPK, RABL3, RAC1, RAD18, RAD21, RAD23A, RAD23B, RAD50, RAD51, RAD51AP1, RAD54L2, RAI1, RALGAPA2, RALY, RAMAC, RAP1A, RAP2B, RASA4B, RASGRP2, RASGRP4, RASSF4, RB1, RB1CC1, RBBP7, RBBP9, RBIS, RBKS, RBM17, RBM22, RBM3, RBM42, RBM47, RBM6, RBM8A, RBMX, RBMX2, RBMXL1, RBSN, RCAN3, RCHY1, RCOR1, RECQL4, REEP4, REEP5, REEP6, REPIN1, REST, RET, RETREG2, REV3L, REX1BD, REXO1, REXO2, RFC3, RFC4, RFC5, RFLNB, RFWD3, RFX5, RFXANK, RGN, RGS10, RGS12, RGS20, RHOA, RHOF, RHOG, RIF1, RIGI, RILP, RIN2, RIOX2, RIPK1, RIPK2, RIPOR2, RLF, RMDN3, RMI1, RMI2, RNASE2, RNASE3, RNASE6, RNASEH1, RNASEL, RNASET2, RNF114, RNF13, RNF141, RNF146, RNF169, RNF181, RNF220, RNLS, RNMT, RP2, RPL13A, RPL14, RPL26L1, RPL29, RPL31, RPL36, RPL37A, RPL39, RPLP2, RPS15, RPS19, RPS27A, RPS6KA5, RPSA, RPTOR, RPUSD3, RRAS, RRAS2, RREB1, RRM1, RRM2, RRM2B, RRN3, RRP12, RRP15, RRP36, RRP7A, RRS1, RSAD2, RSPRY1, RSRC1, RTF2, RTN3, RTTN, RUBCN, RUFY2, RUNX3, RWDD1, S100A13, S100A4, S100A8, S100A9, S100P, SAAL1, SAFB, SAFB2, SAMD1, SAMD9, SAMD9L, SAMM50, SAP130, SASH1, SATB1, SATB2, SBNO1, SCAF1, SCAF11, SCAF4, SCAI, SCAMP2, SCAPER, SCARB1, SCD, SCLT1, SCNM1, SCO1, SCOC, SCP2, SDC2, SDC4, SDCBP, SDCCAG8, SDE2, SDF2, SDHA, SDHB, SDS, SEC23A, SELENOF, SELENOH, SELENOK, SELENOO, SELENOS, SELPLG, SEMA4D, SEMA7A, SENP6, SENP8, SEPTIN11, SERBP1, SERPINC1, SERPINF1, SERPINF2, SETD2, SETD9, SETMAR, SETX, SF3A2, SFSWAP, SGO2, SGPL1, SGSM3, SH2B2, SH3BGRL, SH3BGRL2, SH3BP2, SH3GL1, SH3PXD2B, SH3TC1, SHCBP1, SHFL, SHKBP1, SIAE, SIGLEC14, SIMC1, SINHCAF, SIRAL1, SIRAL2, SIRT1, SIVA1, SKA2, SKA3, SKP1, SLAMF7, SLBP, SLC12A2, SLC16A1, SLC16A3, SLC1A4, SLC1A5, SLC25A22, SLC25A24, SLC25A28, SLC25A30, SLC25A32, SLC25A36, SLC25A40, SLC29A1, SLC2A6, SLC30A1, SLC35A1, SLC35A2, SLC38A1, SLC38A2, SLC39A10, SLC39A11, SLC3A2, SLC43A1, SLC43A2, SLC47A1, SLC4A1AP, SLC4A2, SLC67A1, SLC7A1, SLCO3A1, SLCO4A1, SLITRK4, SLITRK5, SLPI, SLU7, SMAP1, SMARCAD1, SMARCC1, SMC1A, SMC2, SMC3, SMC4, SMG7, SMIM13, SMIM20, SMIM26, SMIM7, SMNDC1, SMPDL3A, SMYD2, SNAP23, SNAPC2, SNAPC3, SNF8, SNRNP27, SNRPE, SNRPF, SNRPG, SNTB1, SNTB2, SNUPN, SNW1, SNX10, SNX15, SNX16, SNX30, SOAT1, SOCS2, SORL1, SP100, SP110, SP140L, SPAG5, SPAG7, SPAG9, SPART, SPATA2L, SPATS2, SPATS2L, SPC24, SPC25, SPDL1, SPG11, SPINDOC, SPN, SPOP, SPOUT1, SPRR2F, SPRYD7, SPTAN1, SPTLC1, SPTLC2, SPTY2D1, SQLE, SRA1, SRBD1, SREK1IP1, SRGAP2, SRGN, SRPK1, SRPRB, SRRT, SRSF11, SRSF9, SSBP1, SSBP4, SSH3, SSNA1, SSR1, ST14, STAG1, STAG2, STAP1, STARD3NL, STARD5, STAT1, STBD1, STEEP1, STK17B, STK3, STMN1, STOML2, STX10, STX11, STX16, STX17, STX3, STX6, STX8, STXBP2, SUB1, SUDS3, SUGT1, SULT1C2, SUMF1, SUMO2, SUMO3, SUPT20H, SURF2, SURF6, SUV39H2, SWAP70, SYNPO2, SYTL3, SZT2, TACC1, TACC3, TADA3, TAF4, TAF6L, TAF7, TANGO2, TAOK1, TAP1, TAP2, TAPT1, TASOR, TBC1D10A, TBC1D10B, TBC1D13, TBC1D17, TBC1D25, TBC1D2B, TBCEL, TBL2, TCF12, TCF3, TCHP, TCP11L1, TDP2, TDRD6, TDRD7, TENT2, TF, TFAM, TFAP4, TFEC, TFRC, THBS1, THEM4, THEMIS2, TIFA, TIMELESS, TIMM13, TIMM29, TIMM8A, TIMM8B, TIMP1, TIPE2, TIPIN, TIPRL, TK1, TK2, TKFC, TLCD3A, TLE1, TLE4, TLK1, TLK2, TLR2, TMA16, TMA7, TMCO1, TMED1, TMED3, TMED4, TMED7, TMED8, TMEM109, TMEM11, TMEM115, TMEM126B, TMEM131L, TMEM161A, TMEM165, TMEM201, TMEM245, TMEM259, TMEM41B, TMEM70, TMEM87B, TMEM97, TMEM9B, TMLHE, TMPO, TMSB10, TMUB1, TMUB2, TNFAIP3, TNFRSF10A, TNFSF10, TNPO1, TNRC6A, TNRC6C, TNS3, TOE1, TOMM70, TONSL, TOP2A, TOP3A, TOPBP1, TOR1AIP2, TOR4A, TP53, TP53I3, TPCN1, TPD52, TPK1, TPP1, TPRG1L, TPRN, TPST1, TPX2, TRAF1, TRAF3, TRAF7, TRAPPC14, TRAPPC2B, TRAPPC5, TRAPPC6A, TRIM14, TRIM21, TRIM25, TRIM26, TRIM27, TRIM36, TRIM5, TRIM59, TRIM71, TRIM9, TRIP13, TRIR, TRMT1, TRMT10A, TRMT44, TRMT61B, TRMU, TRPV2, TRUB2, TSC1, TSC22D2, TSC22D4, TSHZ3, TSLIG1, TSLIG2, TSLIG3A, TSLIG3B, TSLIG3C, TSPAN14, TSPAN31, TSR1, TSR3, TSSC4, TTC1, TTC13, TTC28, TTC38, TTC4, TTF2, TTK, TTYH3, TUT4, TWF1, TWF2, TWNK, TXLNG, TXNDC11, TXNDC12, TXNDC5, TXNDC9, TXNIP, TXNRD1, TYMS, TYROBP, U2SURP, UAP1, UBA52, UBA6, UBAC1, UBAP2, UBAP2L, UBE2C, UBE2F, UBE2J2, UBE2L6, UBE2O, UBE2Q1, UBE2S, UBE2T, UBE2Z, UBE3C, UBIAD1, UBL5, UBP1, UBQLN2, UBR2, UBR3, UBR7, UBXN2B, UBXN6, UCHL3, UCK2, UFM1, UFSP2, UGGT1, UGP2, UHRF1, UIMC1, UNC119B, UNC93B1, UNCX, UNK, UPF3A, UQCC1, UQCC4, UQCC5, UQCC6, UQCRC1, UQCRC2, UQCRFS1, URGCP, UROS, USP13, USP15, USP20, USP22, USP25, USP3, USP32, USP33, USP36, USP4, UTP14A, UTP3, UXT, VASH1, VAT1L, VBP1, VCPIP1, VEZT, VPS37C, VPS4B, VRK2, VRK3, VTN, VWA5A, WAPL, WARS1, WASF1, WASHC5, WBP4, WDFY2, WDFY3, WDHD1, WDR11, WDR43, WDR46, WDR55, WDR62, WDR76, WDR83, WEE1, WHAMM, WHR1, WIZ, WNT6, WNT7B, WRAP73, WWC2, XAF1, XAGE1B, XPNPEP3, XPO4, XPO6, XPR1, XRN1, XTBD1, YBEY, YBX1, YBX3, YES1, YJU2B, YRDC, YTHDF2, YTHDF3, YWHAE, YWHAG, YY1, ZBED1, ZBTB10, ZBTB11, ZBTB21, ZBTB35, ZC3H13, ZC3H15, ZC3H18, ZC3H7B, ZCCHC2, ZCCHC7, ZCCHC8, ZCCHC9, ZCRB1, ZER1, ZFAND1, ZFAND5, ZFC3H1, ZFP36, ZFP36L2, ZFP91, ZFPL1, ZFR, ZFYVE1, ZFYVE26, ZGPAT, ZHX1, ZHX2, ZKSCAN8, ZNF189, ZNF207, ZNF217, ZNF22, ZNF24, ZNF318, ZNF418, ZNF431, ZNF440, ZNF512, ZNF516, ZNF593, ZNF629, ZNF644, ZNF773, ZNF865, ZNHIT1, ZNHIT2, ZNHIT3, ZNRF2, ZPR1, ZRANB2, ZSCAN31, ZWILCH, ZWINT
